Paper: PMC4838453
Gene lists read by software from the paper's tables and supplementary files (Rummagene). Names were converted to human gene symbols, whatever the organism studied; row order is not kept.

Column: v1.xml-Table_1-symbol
Genes (17): CDYL, HDAC9, KAT2A, KAT6B, KAT7, KDM5C, KMT2C, KMT2E, NSD2, PRMT3, PRMT5, SETD2, SETD3, SETD5, SETDB2, UBE2B, USP22
